Paper: PMC8339906
Source: Rummagene, which extracts columns of genes from supplementary tables. Genes are given as human symbols even where the study used another organism, and not in the table's order.

Column: fcell-09-717503.nxml--Name
Caption: along with SIRT1, 2, 3, 6, and 7 can all remove KFA in vitro (**Table 1**)  Enzymes that regulate lysine fatty acylationRtxC FamilyRIDIcsBNMT1, NMT2HDAC8HDAC11SIRT1SIRT2SIRT3SIRT6SIRT7
Genes (7): HDAC8 SIRT2 HDAC11 SIRT7 SIRT1 SIRT6 SIRT3
